Paper: PMC7827884
Source: Rummagene, which extracts columns of genes from supplementary tables. Genes are given as human symbols even where the study used another organism, and not in the table's order.

Column: genes-12-00074.nxml--Mother_s_22q11_23_Gain
Genes (27): ADORA2A, BCR, C22orf15, CABIN1, CHCHD10, DERL3, DRICH1, GGT1, GGT5, GSTT1, GSTT2, GSTT2B, GSTT4, GUCD1, IGLL1, LOC391322, LRRC75B, MIF, PIWIL3, RGL4, SLC2A11, SNRPD3, SPECC1L, SUSD2, UPB1, VPREB3, ZNF70
